Paper: PMC9162507
Source: Rummagene, which extracts columns of genes from supplementary tables. Genes are given as human symbols even where the study used another organism, and not in the table's order.

Column: Data_Sheet_2.xlsx-Table_S1-Unnamed_8
Caption: Click here for additional data file
Genes (150): A2ML1, ABCA1, ABHD5, ADAP1, ADCY7, ANKRD13A, ARAP1, ARID3A, ARL15, ASAP1, ASPHD2, ATG4D, ATL3, ATP6V1B2, AVPI1, BAHCC1, BCL3, BLK, C1orf21, C5orf34, CALHM1, CCDC12, CCDC146, CCDC57, CCDC85C, CCL16, CD22, CD93, CFAP119, CHST15, CLIC1, CLRN3, CNKSR3, CRISPLD1, CRYBB1, CUX2, DAPK2, DCDC2B, DEGS2, DNAI1, DOCK2, DOCK3, DOK2, DPEP2, EMP3, EP400, EPS15L1, ETV6, FCGBP, FRMD4A, FSD2, GABARAP, GALNT2, GATAD2B, GLO1, GOLGA3, HDAC4, HLA-DMB, HOXD3, HS6ST1, HSPBAP1, IL33R, INPP5A, IQGAP3, IRF8, ITCH, ITGB5, JARID2, KIAA0319L, KIFC1, KLHL18, KLHL31, LDLRAD2, LEPROTL1, LIMD2, LPCAT1, LYRM7, MAP1S, MAP3K14, MDN1, MEF2D, MIPEP, MNDA, MRPL16, MRPL38, MYBPHL, MYLK4, MYO5C, NAA15, NGFR, NLK, NUP93, OR13A1, OR52K1, PAFAH1B1, PHYKPL, PIK3CD, PNPO, PRKD3, PTPRE, PUM3, RCBTB2, RILPL1, RPH3AL, RPRD1B, RSAD2, SCN2B, SEL1L3, SEPTIN11, SFT2D3, SLC11A1, SLC25A10, SLC29A3, SLC38A12, SLC45A4, SLCO4A1, SMPD3, SOCS3, SORL1, SPIDR, STAT5A, STK11, STK38L, STX11, SYNGAP1, TAF5L, TANC2, TBC1D4, TEX2, TK2, TNN, TNRC18, TOX, TRA2B, TRABD2A, TRERF1, TRIM8, TSPAN2, TTC36, TTC38, TTYH3, UNC93B1, UVRAG, WDR86, ZDHHC18, ZFYVE21, ZKSCAN1, ZMIZ1, ZNF710, ZSWIM6

Column: Data_Sheet_2.xlsx-Table_S1-Unnamed_17
Caption: Click here for additional data file
Genes (50): ABCA1, ABHD5, ABI3, ACSM3, AIM2, ANKLE2, ARHGAP27, ARID3A, B3GNT8, BAIAP2, BAZ2B, CAT, CCR7, CSGALNACT1, CUL4A, DHRS9, DPEP2, FAAH, FAM110B, FASN, FCER2, FGR, GCLC, GOLM1, GPBAR1, HLA-DMB, IGF2BP2, IL18BP, IVNS1ABP, KCNMB1, MEF2D, MPZL2, MRPS21, MYC, P2RX1, PHYKPL, PRKCB, PSRC1, PTP4A3, RBP7, ROGDI, RRP12, SEL1L3, SLC44A2, STX11, TP53RK, TRIM33, TTYH3, WDR6, ZDHHC18

Column: Data_Sheet_2.xlsx-Table_S6-Unnamed_8
Caption: Click here for additional data file
Genes (17): CACNA1B, CALHM3, CDH5, EML2, GATAD2B, HGSNAT, IGF1R, MPEG1, NOP58, PRORP, SETD7, SLC46A1, SOAT2, TM4SF19, TNFRSF1B, VNN1, ZC3H12A

Column: Data_Sheet_2.xlsx-Table_S6-Unnamed_17
Caption: Click here for additional data file
Genes (9): CUL4A, DYNLT2B, GPT2, PDLIM1, PTK2, RIPOR2, TCF7L2, TNFRSF8, VNN1
